Paper: PMC10765505
Source: Rummagene, which extracts columns of genes from supplementary tables. Genes are given as human symbols even where the study used another organism, and not in the table's order.

Column: Table1.docx-0-Supplementary_TABLE_1_Incidental_findings_of_insufficient_pathogenic_evidence_genes_detected_for_the_three_probands_in_this_study_by_trio-WES_1
Caption: Click here for additional data file
Genes (12): SMPD1, PNPT1, LOXHD1, UQCRC2, TUBB3, ADCY1, KNL1, IGF1, ASPM, MOCS2, NALCN, ARX
